Paper: PMC10527987
Source: Rummagene, which extracts columns of genes from supplementary tables. Genes are given as human symbols even where the study used another organism, and not in the table's order.

Column: v319.xml-Table_2-Target
Genes (5): IL5 TSLP IL4R IL13 CD52
